Paper: PMC3759034
Gene lists read by software from the paper's tables and supplementary files (Rummagene). Names were converted to human gene symbols, whatever the organism studied; row order is not kept.

Column: fnhum-07-00496.nxml--Patient_ID; fnhum-07-00496.nxml--Patient
Caption: had been identified by an expert were ranked by variance on average in position 1**4**  Summary of the total number of components identified in the Chin group (No. ICs) and ranking of the primary motor component in the list by (i) percentage of variance explained (MELODIC default) (ii) GLMcorr: the correlation between IC spatial map and GLM t-map (iii) TEMPLATEcorr: the correlation between IC spatial map and a precentral gyrus template (iv) SPECcorr: the correlation between the frequency spectra of model time courses and frequency spectra of ICC1C2C3C4C5C6C7C8C9C10MedianMeanSD
Genes (8): C3, C9, C5, C2, C7, C6, C12orf57, C4A
